Paper: PMC7898721 (part 4 of 4)
Source: Rummagene, which extracts columns of genes from supplementary tables. Genes are given as human symbols even where the study used another organism, and not in the table's order.

Column: STEM-39-156-s017.xlsx-Supplementary_Table_5-UMAP_analysis
Caption: technology (Figure 5A). We identified six epithelial and three HFLF clusters (Figure 5B,C and **Table S5**)  Supplementary Table 5 The DEGs in each cluster of the cells derived from FD‐AOs (P0).In the DEG analysis “pct. 1” is the proportion of cells that express the corresponding gene in the target cluster, as labeled in the “cluster” column. “pct.2” is the proportion of cells that express the gene in the other clusters  Click here for additional data file
Genes (2333): A1BG, A1CF, A2M, AAAS, AASDHPPT, ABCA1, ABCA5, ABCA8, ABHD11, ABHD2, ABLIM3, ABRACL, ACAA2, ACADVL, ACAT2, ACKR3, ACLY, ACO2, ACOT13, ACP1, ACTA2, ACTB, ACTG1, ACTG2, ACTL6A, ACTN1, ACTR10, ACTR1A, ACTR3, ADAM10, ADAM9, ADAMTS1, ADAMTS2, ADAMTS6, ADAMTS8, ADD3, ADGRA2, ADGRG1, ADH1B, ADH5, ADI1, ADM, ADNP, ADRA2A, AEBP1, AFDN, AFP, AGPAT2, AGR2, AGR3, AGRN, AGT, AHCY, AHNAK, AHSA1, AJUBA, AK1, AK4, AK6, AKAP12, AKAP9, AKIRIN2, AKR1A1, AKR1B1, AKR1D1, AKR7A2, ALB, ALDH1A1, ALDH2, ALDH6A1, ALDOA, ALDOC, ALKBH7, AMBP, ANAPC11, ANAPC16, ANAPC5, ANG, ANGPT1, ANGPTL2, ANKRD11, ANKRD65, ANP32A, ANP32B, ANP32E, ANTXR2, ANXA1, ANXA13, ANXA2, ANXA2R, ANXA3, ANXA4, ANXA5, ANXA6, ANXA7, AOPEP, AP1M2, AP1S1, AP2M1, APCDD1, APEX1, APH1A, API5, APLP2, APOA1, APOA2, APOBEC3C, APOC1, APOE, AQP4, ARF4, ARHGAP28, ARHGAP32, ARHGAP9, ARHGEF40, ARID3A, ARID5B, ARL2, ARL3, ARL4A, ARL4C, ARL6IP1, ARLN, ARMCX3, ARPC1B, ARPC3, ARPP19, ARSJ, ARSL, ASAH1, ASCL1, ASF1B, ASNS, ASPH, ASPM, ASPN, ASS1, ATAD2, ATAD5, ATAT1, ATF3, ATP11B, ATP1A1, ATP1B1, ATP2A2, ATP2A3, ATP5F1A, ATP5F1B, ATP5F1C, ATP5F1D, ATP5F1E, ATP5MC2, ATP5MC3, ATP5MG, ATP5MK, ATP5PB, ATP5PF, ATP5PO, ATP6AP2, ATP6V0B, ATP6V0E1, ATP6V0E2, ATP6V1B2, ATP6V1G1, ATPAF2, ATRX, AURKB, AUTS2, AXL, AZI2, AZIN1, B2M, B3GAT3, B3GNT5, B4GALT1, B4GALT3, B4GALT4, BAALC, BAG2, BAG6, BANF1, BASP1, BAZ1A, BAZ2B, BBLN, BCAM, BCAP31, BCL11A, BCL2L1, BCL2L12, BCL7A, BEX1, BEX2, BEX3, BEX4, BGN, BICC1, BICDL2, BIK, BIRC5, BLCAP, BLVRA, BMP3, BMP4, BMPR2, BMS1, BNC2, BNIP3, BNIP3L, BOC, BRD7, BSG, BSPRY, BTBD17, BTF3L4, BTG1, BTG2, BUB3, BUD23, BUD31, C11orf58, C11orf96, C12orf75, C18orf32, C1GALT1C1, C1QBP, C1QL1, C1R, C1S, C1orf115, C1orf122, C1orf21, C1orf210, C1orf54, C22orf39, C4orf46, C7, CA2, CA8, CA9, CACYBP, CADM1, CALCA, CALCB, CALCOCO1, CALCOCO2, CALD1, CALM1, CALM2, CALM3, CALR, CALU, CAMK1D, CAMK2N1, CAMTA1, CANX, CAP1, CAPN1, CAPN10, CAPN6, CAPRIN1, CAPZA2, CAPZB, CARHSP1, CASP3, CASP4, CASP6, CAST, CAV1, CAVIN1, CAVIN3, CBFA2T2, CBFA2T3, CBR1, CBX1, CBX3, CBX5, CBX6, CCDC12, CCDC124, CCDC167, CCDC28B, CCDC34, CCDC68, CCDC80, CCDC85B, CCDC91, CCL11, CCL2, CCN1, CCN2, CCNA2, CCNB1, CCNB2, CCNC, CCNDBP1, CCNG1, CCNG2, CCSER2, CCT2, CCT3, CCT4, CCT5, CCT6A, CCT7, CCT8, CCZ1, CD200, CD24, CD248, CD302, CD320, CD44, CD47, CD59, CD63, CD81, CD82, CD9, CD99, CDC123, CDC20, CDC34, CDC42, CDC42EP1, CDC42EP3, CDC42EP5, CDC45, CDC6, CDCA3, CDCA4, CDCA5, CDH1, CDH11, CDH17, CDH2, CDH3, CDH6, CDK1, CDK16, CDK2AP1, CDK8, CDKN1A, CDKN2A, CDKN2C, CDKN3, CDT1, CDX2, CEBPA, CEBPB, CEBPD, CEBPG, CENPF, CENPH, CENPK, CENPM, CENPN, CENPU, CENPV, CENPW, CEP15, CEP57, CEP63, CERCAM, CFAP298, CFAP65, CFAP68, CFD, CFH, CFL1, CHAF1A, CHCHD10, CHD6, CHD7, CHEK1, CHGA, CHIC2, CHLSN, CHMP1B, CHMP4B, CHMP5, CHN1, CHN2, CHORDC1, CHP1, CHRDL2, CHST7, CHST9, CIAO2A, CIAO2B, CIAPIN1, CILP2, CIRBP, CISD1, CITED2, CKAP2, CKB, CKLF, CKS1B, CKS2, CLDN1, CLDN11, CLDN3, CLDN4, CLDN5, CLDN6, CLDN7, CLEC11A, CLIC1, CLIC4, CLMP, CLSPN, CLTA, CLU, CMAS, CMC2, CMIP, CNBP, CNIH4, CNN1, CNN2, CNPY2, COA1, COL11A1, COL12A1, COL14A1, COL16A1, COL18A1, COL1A1, COL1A2, COL2A1, COL3A1, COL4A1, COL4A2, COL5A1, COL5A2, COL6A1, COL6A2, COL6A3, COL8A1, COMMD3, COPS4, COPS9, COPZ1, COPZ2, COQ9, COTL1, COX17, COX4I1, COX5A, COX5B, COX6A1, COX6B1, COX6C, COX7A1, COX7A2, COX7A2L, COX7B, COX8A, COXFA4, COXFA4L2, CPE, CPM, CPSF4, CPVL, CRABP2, CREB3L1, CREG1, CRIP2, CRIPT, CRISPLD2, CRLF1, CRNKL1, CROCC, CRTC3, CRYBB2, CSDE1, CSRP1, CSRP2, CSTPP1, CTDSP2, CTHRC1, CTNNAL1, CTNNBIP1, CTNND2, CTSB, CTSC, CTSD, CTSH, CTSL, CTSV, CXADR, CXCL1, CXXC4, CXXC5, CYB5A, CYB5B, CYB5R3, CYBA, CYBRD1, CYCS, CYGB, CYP1B1, CYRIB, CYSTM1, DAAM1, DAB2, DACH1, DACT1, DAP, DAZAP1, DBI, DBN1, DCAF13, DCBLD1, DCN, DCTN3, DCTPP1, DCUN1D5, DCX, DCXR, DDA1, DDC, DDIT4, DDOST, DDR2, DDT, DDX1, DDX18, DDX21, DDX24, DDX5, DECR1, DEGS1, DEK, DEPDC1B, DERL2, DGAT1, DHCR24, DHCR7, DHFR, DHRS11, DHRS4L2, DHRS7, DIAPH3, DIO2, DIPK2A, DKK3, DLC1, DLGAP4, DLGAP5, DLL1, DLL3, DMAC2, DMD, DMKN, DMPK, DNAAF2, DNAJB1, DNAJB9, DNAJC12, DNAJC7, DNAJC9, DNALI1, DNASE1, DNMT1, DNPEP, DOK4, DOK5, DPH3, DPH5, DPP10, DPP3, DPP7, DPY30, DSC2, DSEL, DSP, DST, DTD1, DTYMK, DUSP1, DUSP4, DUSP5, DUSP9, DUT, DYNC1I2, DYNC2I2, DYNLL1, DYNLRB1, DYNLT1, DYNLT2B, E2F1, EBP, ECH1, ECI1, ECI2, EDIL3, EDN3, EDNRA, EEF1D, EEF1E1, EEF2, EFEMP1, EFEMP2, EFHD2, EFNA1, EGFL7, EGR1, EHD2, EID1, EIF1AX, EIF2A, EIF2B4, EIF2S1, EIF2S2, EIF2S3, EIF3E, EIF3L, EIF4A1, EIF4A2, EIF4A3, EIF4E, EIF4EBP1, EIF4G2, EIF5B, ELF3, ELN, ELOC, EMC10, EMILIN1, EMP1, EMP3, ENC1, ENG, ENO1, ENY2, EPCAM, EPRS1, ERG28, ERH, ERI3, ERLEC1, ERP29, ERRFI1, ESPN, ESRRA, ETFA, ETHE1, ETS2, ETV1, EVA1B, EVL, EXOC3, EXOSC4, EXOSC6, EXOSC8, EXT1, EYA3, EZH2, EZR, F11R, F2, F2R, FABP1, FABP5, FADS1, FAM114A1, FAM13C, FAM162A, FAM174A, FAM20C, FAM229B, FAM241B, FAM32A, FAM3C, FANCI, FARSA, FASN, FAT4, FBLIM1, FBLN1, FBLN2, FBLN5, FBN1, FBN2, FBRSL1, FBXL15, FBXO11, FBXO17, FBXO2, FBXO21, FBXO32, FBXO5, FBXW7, FDFT1, FDPS, FEN1, FERMT2, FEZ1, FGA, FGB, FGF7, FGFR1, FGFR2, FGG, FH, FHL1, FHL2, FIBIN, FILIP1L, FKBP10, FKBP11, FKBP14, FKBP1A, FKBP1B, FKBP2, FKBP3, FKBP7, FLNA, FLNB, FLRT2, FLRT3, FN1, FNBP1L, FNTA, FOLR1, FOS, FOSB, FOSL2, FOXA1, FOXA2, FOXA3, FOXD1, FOXF1, FOXF2, FOXN3, FOXO3, FOXP1, FSCN1, FST, FSTL1, FSTL3, FTH1, FTL, FUBP3, FUCA2, FUNDC1, FXYD1, FXYD3, FYTTD1, FZD1, G0S2, GABARAP, GABARAPL1, GABARAPL2, GADD45A, GADD45B, GADD45G, GADD45GIP1, GALE, GALNT1, GAMT, GANAB, GAPDH, GAS6, GATA4, GATA6, GATC, GATM, GBA2, GBE1, GCA, GCDH, GCH1, GCNT1, GCSH, GDAP1, GDF15, GDI1, GDI2, GET1, GFOD2, GGCT, GGH, GHITM, GIGYF2, GINS1, GINS2, GJB1, GLB1, GLIPR1, GLO1, GLOD4, GLRX, GLRX3, GLRX5, GLT8D2, GLUL, GMDS, GMNN, GNAS, GNB1, GNB4, GNG11, GNG12, GNG2, GNG5, GNG8, GNL3, GNPDA1, GOLIM4, GOLM1, GPATCH4, GPC3, GPC4, GPC6, GPI, GPR160, GPRC5A, GPRC5C, GPT2, GPX1, GPX2, GPX3, GPX8, GRB2, GREM1, GRK5, GSE1, GSKIP, GSN, GSTA1, GSTA2, GSTA4, GSTM3, GSTO1, GSTP1, GTF2A2, GTF2F2, GTF3A, GTF3C3, GTPBP4, GTSE1, GUCY1B1, GUK1, GXYLT2, GYG1, GYPC, H1-0, H1-10, H2AC25, H2AC6, H2AX, H2AZ1, H2AZ2, H3-3A, H3-3B, H4C3, HABP2, HACD3, HAGH, HARS1, HAS2, HAT1, HAUS1, HBP1, HCCS, HCFC1R1, HDAC1, HDAC2, HDGF, HDLBP, HEBP1, HELLS, HEPACAM2, HEPH, HERPUD1, HES1, HES6, HGD, HHEX, HHIP, HIC1, HIC2, HID1, HIF1A, HIGD1A, HILPDA, HINT1, HJURP, HLA-A, HLA-B, HLA-C, HMCN1, HMG20B, HMGA1, HMGA2, HMGB1, HMGB2, HMGB3, HMGCS1, HMGCS2, HMGN1, HMGN2, HMGN3, HMGN5, HMMR, HNF4A, HNRNPA0, HNRNPA1, HNRNPA1L2, HNRNPA2B1, HNRNPA3, HNRNPAB, HNRNPC, HNRNPD, HNRNPF, HNRNPK, HNRNPM, HNRNPR, HOPX, HOXA3, HOXA5, HOXB2, HOXB3, HOXB4, HOXB5, HOXB6, HPCAL1, HPN, HPRT1, HPS1, HS6ST1, HSBP1, HSD11B2, HSD17B10, HSD17B11, HSD17B2, HSF2, HSP90AA1, HSP90AB1, HSP90B1, HSPA5, HSPA8, HSPB1, HSPB6, HSPD1, HSPE1, HSPH1, HTATSF1, HTRA1, HYAL2, HYPK, IAH1, ICA1, ID1, ID2, ID3, ID4, IDH1, IDH2, IDH3G, IDI1, IER2, IER3, IFI16, IFI27L2, IFITM1, IFITM2, IFITM3, IFT25, IFT57, IGDCC3, IGF1, IGF2, IGF2R, IGFBP2, IGFBP3, IGFBP4, IGFBP5, IGFBP6, IGFBP7, IHH, IKBIP, IL11RA, IL13RA1, IL1R1, ILF2, ILF3, ILK, IMMP1L, IMPA2, IMPDH2, INHA, INIP, INMT, INSIG1, INSM1, INSR, IP6K2, IRF2BP2, IRF7, IRS1, IRX2, ISG15, ISG20, ISYNA1, ITGA5, ITGB1, ITGB3BP, ITGB5, ITGBL1, ITIH2, ITM2B, ITM2C, JAK1, JAKMIP2, JAM3, JDP2, JKAMP, JOSD2, JPT1, JUN, JUNB, JUND, KANK2, KAZALD1, KCTD12, KDELR2, KDELR3, KDM1A, KDM6B, KGD4, KHDRBS3, KIAA0930, KIF11, KIF19, KIF1A, KIF20B, KIF21A, KIF22, KIF23, KIF2C, KIF3A, KIF5B, KIF5C, KIF9, KIFAP3, KIFC1, KLC1, KLF10, KLF4, KLF5, KLF6, KLF9, KLHDC2, KLK11, KLK12, KPNA2, KPNB1, KRAS, KREMEN1, KRT10, KRT18, KRT19, KRT7, KRT8, KSR1, LAGE3, LAMA2, LAMA4, LAMA5, LAMB1, LAMB3, LAMC1, LAMTOR5, LAPTM4A, LAPTM4B, LARP4B, LARS1, LBH, LBR, LCMT1, LDHA, LDHB, LDLRAD3, LDLRAD4, LDOC1, LFNG, LGALS1, LGALS2, LGALS3, LHFPL2, LHFPL6, LIMD2, LIMS1, LITAF, LLGL2, LMCD1, LMNA, LMNB1, LMNB2, LMO4, LMO7, LOX, LOXL1, LOXL2, LPCAT1, LRATD1, LRATD2, LRP1, LRP10, LRPPRC, LRRC17, LRRC42, LRRN1, LSAMP, LSM1, LSM14A, LSM2, LSM3, LSM4, LSM5, LSM6, LSM7, LSR, LTAP1, LTBP1, LTBP2, LTBP4, LTBR, LUM, LURAP1L, LUZP2, LXN, LY6E, LYPD1, LYPD6B, LYPLA2, MACROH2A1, MACROH2A2, MAD2L1, MAD2L2, MAF, MAGOHB, MAL2, MANBAL, MAP1B, MAP1LC3A, MAP1LC3B, MAP2, MAP4, MAP9, MARCHF5, MARCHF6, MARCKS, MARCKSL1, MARVELD1, MARVELD2, MARVELD3, MATN2, MATN3, MBNL2, MBP, MCF2L, MCL1, MCM2, MCM3, MCM4, MCM5, MCM6, MCM7, MCRIP1, MCTS1, MDFI, MDH1, MDH2, MDK, MECOM, MED28, MEIS1, MEIS2, MELK, MESD, MEST, METTL5, METTL9, MEX3A, MFAP2, MFAP4, MFGE8, MFSD1, MFSD2B, MGP, MGST1, MGST2, MGST3, MICAL1, MICU1, MIEN1, MIER1, MIF, MIMS2, MIS18A, MIS18BP1, MISP, MKI67, MKRN1, MLLT11, MMADHC, MMD, MME, MMP1, MMP11, MMP14, MMP2, MMP23B, MND1, MOB4, MORF4L1, MOSPD1, MOXD1, MPC2, MPV17, MPZL2, MRC2, MRPL10, MRPL11, MRPL20, MRPL21, MRPL22, MRPL3, MRPL32, MRPL33, MRPL34, MRPL41, MRPL42, MRPL47, MRPL50, MRPL58, MRPS10, MRPS14, MRPS18C, MRPS26, MRPS34, MRPS9, MSI2, MSMO1, MSRB1, MSRB2, MSRB3, MT-ATP6, MT-CO1, MT-CO2, MT-CO3, MT-CYB, MT-ND1, MT-ND2, MT-ND3, MT-ND4, MT-ND6, MT1E, MT1X, MT2A, MTCH1, MTCH2, MTFR1, MTFR1L, MTHFD1, MTHFD2, MTHFS, MTIF3, MTTP, MTX2, MUC1, MVP, MXRA7, MXRA8, MYADM, MYBL2, MYCL, MYDGF, MYEF2, MYH10, MYH11, MYL12A, MYL12B, MYL6, MYL9, MYLIP, MYLK, MYO6, MZT2A, NAE1, NANOS1, NAP1L1, NAP1L4, NARF, NARS1, NASP, NAXE, NBEAL1, NBL1, NCAM1, NCS1, NDFIP1, NDFIP2, NDRG1, NDUFA12, NDUFA7, NDUFA8, NDUFA9, NDUFAB1, NDUFAF4, NDUFB10, NDUFB11, NDUFB2, NDUFB3, NDUFB5, NDUFB7, NDUFB9, NDUFS5, NDUFS6, NDUFS7, NDUFS8, NDUFV2, NECAB3, NECAP1, NEDD4L, NELFCD, NENF, NET1, NETO2, NEU1, NEUROD1, NEUROG3, NEXN, NFATC2IP, NFATC3, NFE2L2, NFIA, NFIC, NFIX, NFKBIA, NFU1, NHERF1, NHERF2, NHLH1, NHP2, NID1, NIPSNAP1, NIT2, NKX2-1, NKX2-2, NLRP1, NME1, NNAT, NNMT, NOB1, NONO, NOP2, NOP56, NOPCHAP1, NOSIP, NOTCH1, NOVA1, NPC2, NPDC1, NPM1, NPNT, NPTX1, NR2F1, NR4A1, NR4A2, NREP, NRP1, NRP2, NSD1, NSD2, NSFL1C, NSMCE4A, NT5DC2, NTHL1, NTS, NUCB2, NUCKS1, NUCLEOLIN, NUDC, NUDCD2, NUDT15, NUDT16L1, NUDT4, NUDT9, NUP62, NUPR1, NUSAP1, NUTF2, OAZ2, OBSL1, OCIAD2, OCLN, ODC1, OFD1, OGN, OIP5, OLA1, OLFML3, ORC6, ORM1, ORMDL1, OS9, OSBPL2, OSBPL9, OSR1, OSR2, OST4, OSTC, P3H1, P3H3, P3H4, P4HA1, P4HA2, P4HA3, PA2G4, PABPC1, PABPC3, PACC1, PAFAH1B2, PAFAH1B3, PAICS, PAIP1, PAIP2, PAK1IP1, PALLD, PANK2, PAPPA, PAPSS1, PARL, PARP1, PATZ1, PAWR, PBK, PBX1, PBX3, PCBD1, PCBP1, PCBP2, PCBP4, PCDH17, PCDH18, PCDH9, PCLAF, PCMT1, PCNA, PCOLCE, PCP4, PCSK1N, PCSK5, PDCD10, PDCD4, PDCD5, PDCD6, PDE5A, PDE7B, PDGFRA, PDGFRB, PDHA1, PDIA3, PDIA4, PDIA5, PDIA6, PDLIM1, PDLIM2, PDLIM4, PDLIM7, PDZRN3, PEBP1, PEG10, PEPD, PER1, PERP, PET100, PFDN2, PFDN4, PFDN5, PFKL, PFKP, PFN2, PGAM1, PGD, PGK1, PGM1, PGP, PGRMC2, PHB1, PHF6, PHGDH, PHLDA1, PHLDA3, PID1, PIK3R1, PIMREG, PIN1, PIN4, PKIA, PKIB, PKM, PLA2G12A, PLA2G2A, PLAAT3, PLAC9, PLAGL1, PLAT, PLAUR, PLD3, PLEC, PLEKHB1, PLEKHH2, PLEKHJ1, PLEKHO2, PLOD1, PLOD2, PLP2, PLPP1, PLPP3, PLS1, PLS3, PLSCR1, PLSCR4, PLTP, PLXDC2, PLXNA4, PMEPA1, PMF1, PMP22, PMPCA, PNKD, PNMA1, PNRC1, PODXL2, POLD1, POLD3, POLR2C, POLR2F, POLR2K, POLR2L, POLR3K, POMP, PON2, POSTN, PPA1, PPA2, PPCS, PPIA, PPIB, PPIC, PPID, PPM1G, PPP1CB, PPP1R14A, PPP1R14B, PPP1R14C, PPP1R15A, PPP1R2, PPP1R3B, PPP2CA, PPP2R1A, PPP2R5B, PPP4R2, PPT1, PQBP1, PRC1, PRDX1, PRDX2, PRDX4, PRDX6, PRELID1, PRELID3B, PREP, PRKAR1A, PRKRA, PRKX, PRMT1, PRNP, PROX1, PRPF18, PRPF38B, PRPF40A, PRPF6, PRPS1, PRPS2, PRR15L, PRR16, PRRC2C, PRRX1, PRRX2, PRSS1, PRSS2, PRSS35, PRSS8, PRXL2A, PSAT1, PSIP1, PSMA1, PSMA2, PSMA3, PSMA4, PSMA7, PSMB2, PSMB5, PSMB6, PSMB7, PSMC1, PSMD1, PSMD13, PSMD14, PSMD4, PSMD8, PSME3, PSMG1, PTCH1, PTEN, PTGER1, PTGER2, PTGES3, PTGIS, PTGR1, PTK7, PTMA, PTN, PTP4A1, PTP4A3, PTPMT1, PTPN2, PTPRF, PTPRG, PTS, PTTG1, PUM3, PVR, PXDN, PXK, PXMP2, PYGL, QDPR, QPCT, QPRT, QSOX1, R3HDM4, RAB11A, RAB13, RAB14, RAB18, RAB25, RAB26, RAB2A, RAB31, RAB32, RAB34, RAB3A, RAB3B, RAB40B, RAB4A, RAB8B, RABAC1, RABEP2, RABGGTB, RAD21, RAD23A, RAD51AP1, RAI14, RALGDS, RALY, RAMAC, RAMP1, RAN, RANBP1, RANGRF, RAP1A, RAP1GAP2, RARRES1, RARRES2, RARS1, RASA4, RASD1, RASL11B, RASSF8, RBBP4, RBBP7, RBFOX2, RBM38, RBM8A, RBMS1, RBMX, RBP1, RBP4, RCN1, RCN2, RCN3, RCOR2, RDH10, RDX, REC8, REEP6, REPIN1, REXO2, RFC2, RFC4, RFC5, RFK, RFLNB, RGS10, RGS12, RGS16, RGS2, RGS4, RHNO1, RHOB, RHOBTB3, RHOC, RIN2, RMI2, RNASE1, RNASEH1, RNASEH2A, RNASEH2C, RNASET2, RNF10, RNF146, RNF187, RNF24, RNF34, RNF5, RNF7, RNF8, RNPS1, RO60, ROBO2, ROCK1, ROGDI, ROR1, RORA, RP9, RPA3, RPAIN, RPL10, RPL10A, RPL12, RPL13, RPL13A, RPL15, RPL17, RPL18, RPL18A, RPL19, RPL21, RPL23, RPL26, RPL28, RPL29, RPL3, RPL31, RPL34, RPL36, RPL38, RPL39, RPL5, RPL7, RPL7L1, RPN2, RPS10, RPS12, RPS18, RPS19, RPS2, RPS25, RPS26, RPS27L, RPS3A, RPS4X, RPS6, RPS7, RPS8, RRAS, RRAS2, RRBP1, RRM1, RRM2, RSL1D1, RSL24D1, RSPO3, RSRC2, RTCB, RTL8C, RTN3, RTN4, RTRAF, RUNX1, RUNX1T1, RWDD4, S100A10, S100A11, S100A13, S100A14, S100A16, S100A6, S1PR2, SAE1, SAFB, SAMD11, SAP30BP, SAR1A, SAT1, SAT2, SC5D, SCAMP3, SCAND1, SCARB2, SCARF2, SCCPDH, SCD, SCG2, SCG3, SCG5, SCGB3A2, SCGN, SCN7A, SCNN1A, SCOC, SCRG1, SDC1, SDC2, SDC4, SDF4, SDHB, SEC11C, SEC23A, SEC31A, SEC61A1, SEC61B, SEC62, SELENOK, SELENOM, SELENOP, SELENOW, SEMA3C, SEPTIN11, SEPTIN6, SEPTIN9, SERINC2, SERPINA1, SERPINA4, SERPINA5, SERPINB6, SERPINE2, SERPINF1, SERPING1, SERPINH1, SERPINI1, SERTAD1, SET, SETBP1, SEZ6L2, SF1, SF3A2, SF3A3, SF3B1, SFRP1, SFTPB, SFTPC, SFXN1, SGCB, SGCD, SGK1, SGO1, SH3BGRL, SH3BGRL3, SH3D19, SH3GLB1, SH3PXD2A, SH3PXD2B, SHH, SHISA3, SHMT2, SHTN1, SINHCAF, SIRT2, SIVA1, SKA2, SKAP2, SKIL, SKP1, SLAIN1, SLBP, SLC12A2, SLC16A3, SLC1A5, SLC20A1, SLC25A1, SLC25A33, SLC25A4, SLC25A5, SLC29A1, SLC2A3, SLC2A8, SLC30A9, SLC36A4, SLC38A1, SLC38A5, SLC39A13, SLC39A14, SLC3A2, SLC40A1, SLC44A3, SLC4A7, SLC6A6, SLC75A1, SLC7A2, SLC7A5, SLC7A7, SLCO3A1, SLIRP, SLITRK6, SMARCA1, SMARCA4, SMARCA5, SMARCB1, SMARCC1, SMARCE1, SMC1A, SMC2, SMC3, SMC4, SMCO4, SMIM26, SMIM3, SMIM43, SMLR1, SMOC2, SMPDL3A, SMS, SMTNL2, SMYD3, SNAI2, SNAPC3, SNRNP25, SNRNP40, SNRPB, SNRPB2, SNRPD1, SNRPD3, SNRPE, SNRPF, SNRPG, SNRPN, SNW1, SNX3, SOCS1, SOCS3, SORBS3, SORD, SOX11, SOX2, SOX4, SOX9, SP100, SP3, SPAG5, SPARC, SPARCL1, SPATC1L, SPATS2L, SPC24, SPC25, SPINK1, SPINT1, SPINT2, SPON2, SPPL2B, SPRING1, SPRY1, SPTSSA, SPTSSB, SQLE, SQSTM1, SREBF2, SRGAP1, SRM, SRP14, SRP19, SRP54, SRP9, SRPRB, SRPX, SRPX2, SRRM1, SRSF1, SRSF10, SRSF2, SRSF3, SRSF7, SRSF9, SS18L2, SSB, SSBP1, SSNA1, SSPN, SSR4, SSRP1, SSTR2, SSX2IP, ST13, ST3GAL1, STAG2, STARD10, STARD3NL, STARD7, STAT2, STAT3, STC1, STIP1, STMN1, STMP1, STOM, STOML2, STRADB, STRAP, STRBP, STX8, SUB1, SUCLA2, SUCLG1, SULF2, SUMO1, SUMO2, SUPT20H, SUPT4H1, SUSD2, SVBP, SVIL, SVIP, SYMPK, SYNC, SYNJ2BP, SYNPO, SYNPO2, SYNRG, SYP, SYT4, TACC1, TACC3, TAF11, TAF9, TAGLN, TAGLN2, TAGLN3, TARS1, TAX1BP3, TBCA, TBCB, TBCC, TBPL1, TBX2, TBX3, TCEA1, TCEAL7, TCEAL8, TCF21, TCF25, TCF4, TCIM, TCP1, TDG, TDP2, TEAD2, TECR, TERF1, TERF2IP, TESC, TFAM, TFDP1, TFDP2, TFF1, TFF3, TFPI, TGFB1, TGFB1I1, TGFBI, TGFBR3, THAP4, THBS1, THBS2, THY1, THYN1, TIA1, TIMELESS, TIMM17A, TIMM17B, TIMM50, TIMP1, TIMP2, TIMP3, TK1, TKT, TLE1, TLE2, TLE5, TLN1, TM2D2, TM4SF4, TM7SF2, TM9SF3, TMBIM1, TMBIM6, TMED3, TMEM100, TMEM106C, TMEM11, TMEM141, TMEM14A, TMEM158, TMEM176A, TMEM176B, TMEM18, TMEM191B, TMEM191C, TMEM198, TMEM205, TMEM256, TMEM33, TMEM45A, TMEM47, TMEM51, TMEM54, TMEM59L, TMEM64, TMEM70, TMEM80, TMEM87A, TMEM97, TMPO, TMSB10, TMSB4X, TMT1A, TMX1, TNC, TNFAIP6, TNFRSF10D, TNFRSF12A, TNFRSF1A, TNFRSF21, TNS1, TNS2, TNS3, TOMM20, TOMM22, TOP2A, TOX, TOX3, TP53I3, TPD52, TPD52L1, TPGS1, TPGS2, TPI1, TPM1, TPM2, TPM4, TPRKB, TPST1, TPT1, TPX2, TRAF3IP2, TRAF4, TRAM1, TRAP1, TRIM2, TRIM24, TRIM43, TRPS1, TSC22D1, TSC22D3, TSEN15, TSG101, TSKU, TSLIG3A, TSPAN13, TSPAN4, TSPAN5, TSPAN6, TSPAN7, TSPAN8, TSPO, TTC19, TTC3, TTLL12, TTR, TUBA1A, TUBA1B, TUBA1C, TUBA4A, TUBB, TUBB2B, TUBB3, TUBB4B, TUBB6, TUBG1, TUSC2, TVP23B, TWIST2, TWSG1, TXN, TXNIP, TXNL1, TXNL4A, TYMS, TYW3, UAP1, UBA2, UBE2C, UBE2E2, UBE2F, UBE2I, UBE2L3, UBE2S, UBE2T, UBE2W, UBL5, UBQLN1, UCHL1, UCHL3, UCHL5, UCP2, UFC1, UFD1, UGDH, UGT8, UHRF1, UNC50, UNG, UQCC5, UQCR10, UQCRC1, UQCRC2, UQCRFS1, UQCRH, UQCRQ, USHBP1, USP1, USP11, USP12, USP15, USP18, USP3, UXS1, VAMP5, VAMP8, VARS1, VASN, VASP, VBP1, VCAN, VCP, VDAC2, VDAC3, VIL1, VIM, VKORC1, VMA12, VMA21, VPS13C, VPS28, VPS29, VPS33A, VPS72, VRK1, VTN, VWA1, VWA5B2, WASF1, WDR12, WEE1, WFDC2, WIPI1, WNT2, WNT5A, WRNIP1, WSB1, WSB2, WWTR1, XBP1, XRCC5, XRN2, YARS2, YBX1, YBX3, YEATS4, YIF1A, YIPF6, YTHDF2, YWHAE, YWHAH, YWHAQ, YWHAZ, ZBTB16, ZC3H15, ZCCHC10, ZCCHC24, ZDHHC9, ZEB1, ZEB2, ZFAND6, ZFP36, ZFP36L1, ZFP36L2, ZFR, ZKSCAN1, ZMAT3, ZMAT5, ZMIZ1, ZMPSTE24, ZNF195, ZNF33B, ZNF414, ZNF503, ZNF581, ZNF664, ZNF703, ZNF706, ZRSR2, ZWINT, ZYX
